Paper: PMC10337937
Gene lists read by software from the paper's tables and supplementary files (Rummagene). Names were converted to human gene symbols, whatever the organism studied; row order is not kept.

Column: pdig.0000223.pdf-4-Unnamed_0
Genes (7): CSPG4, DXO, EGFL8, FKBPL, GPSM3, ID1, PRRT1
